Source: Rummagene, which extracts columns of genes from supplementary tables. Genes are given as human symbols even where the study used another organism, and not in the table's order.

Genes (27): HSPG2, HK1, SPI1, BTG2, CA9, WTAP, HOXA1, SLC43A2, SOX8, HPN, SLC7A11, WEE1, ID2, CDK1, ARHGAP30, KIF15, MAP3K2, TP53, PGK1, SIRT1, E2F7, MUC3A, LARP1, KLF1, DAPK3, CCR9, FOXM1
Column: biomolecules-15-00912.nxml-Table_1-Upstream_Regulation

Paper: PMC12292157
